Source: Rummagene, which extracts columns of genes from supplementary tables. Genes are given as human symbols even where the study used another organism, and not in the table's order.

Genes (7): MAP1A TTBK2 CATSPER2 TP53BP1 TUBGCP4 UBR1 FRMD5
Column: pgen.1009431.s006.xlsx-TAGsresults_gc_ma-Unnamed_52; pgen.1009431.s006.xlsx-TAGsresults_gc_ma-Unnamed_55; pgen.1009431.s010.xlsx-TAGsresults_gc_ma-Unnamed_52; pgen.1009431.s010.xlsx-TAGsresults_gc_ma-Unnamed_55; pgen.1009431.s009.xlsx-TAGsresults_gc_ma-Unnamed_52; and 9 more
Caption: < 1×10−6 in a gene-fish-oil interaction GWAS model (Eq (1)) were selected for replication (**S2 Table**)  Numbers of stage 1 significant variants.Variants which passed a significance threshold of P < 1e-06 in Stage 1 (UK Biobank) are counted here. Significance was assessed for both 1df interaction terms and 2df joint terms. Variant count and number of independent loci are shown, as well as unique variants with 1df and 2df tests.(XLSX)  Click here for additional data file

Genes (37): TRIB1 AP1G1 APOC3 HERPUD1 MAU2 FUT2 TIMM29 DHODH APOB PKD1L3 POC5 GCKR IGF2R UBXN2B BSND ANKRD31 APOC1 NPC1L1 BCAM ZNF101 SMARCA4 SPC24 APOA5 BANF2 SLC22A2 FRK ZNF329 FADS2 TDRD15 TIMD4 ABO PSMA5 CELSR2 CLPTM1 KPNB1 ZHX3 CILP2
Column: pgen.1009431.s006.xlsx-LDL-NR-UpGene; pgen.1009431.s010.xlsx-LDL-NR-UpGene; pgen.1009431.s009.xlsx-LDL-NR-UpGene; pgen.1009431.s008.xlsx-LDL-NR-UpGene; pgen.1009431.s005.xlsx-LDL-NR-UpGene; and 2 more

Genes (36): SPATA31H1 APOE BUD13 KANK2 UBXN2B PSRC1 MAFB MAMSTR BCL3 NPEPPS CYP7A1 CETP ATG4C SYPL2 SURF6 ATXN1L ZNF274 FADS3 TBKBP1 HAVCR1 SLC22A1 DDX56 PBX4 SLC22A3 RELB GATAD2A TDRD15 PCSK9 LDLR NECTIN2 RPUSD4 SMARCA4 APOA1 MRPL33 NT5DC1 TXNL4B
Column: pgen.1009431.s006.xlsx-LDL-NR-DownGene; pgen.1009431.s010.xlsx-LDL-NR-DownGene; pgen.1009431.s009.xlsx-LDL-NR-DownGene; pgen.1009431.s008.xlsx-LDL-NR-DownGene; pgen.1009431.s005.xlsx-LDL-NR-DownGene; and 2 more

Genes (90): BCAM EFCAB13 NPEPPS PKD1L3 SYPL2 ZNF329 RASIP1 SNX17 POC5 SP4 MRPL33 NCAN USP24 NPC1L1 ZNF19 GATAD2A TXNL4B CELSR2 NECTIN2 GCKR DHODH CERT1 ABCA6 SPATA31H1 LDLR POLK DOCK7 SIK3 DHX38 IGSF23 ABO CARM1 KDF1 FRK APOE TRPS1 NUDC SORT1 PZP MYBPHL ABCA1 BUD13 ZPR1 APOB IGF2R ZNF101 ABCG8 ZDHHC18 CETP PLCG1 ANKDD1B ASGR1 KPNB1 CBLC MAU2 PCSK9 APOC1 SMARCA4 USP1 LPA HAVCR1 SUGP1 SLC22A2 FADS2 ATXN7L2 TMEM258 UBXN2B APOC3 MTARC1 ABCA5 TOP1 DNAH11 CILP2 CYB561D1 PLG CLPTM1 IZUMO1 RELB TIMD4 BCL3 PSMA5 SLC22A1 DNM2 ZHX3 APOA5 HMGCR PBX4 ST3GAL4 FUT2 APOH
Column: pgen.1009431.s006.xlsx-LDL-NR-SNP_Gene_ID; pgen.1009431.s010.xlsx-LDL-NR-SNP_Gene_ID; pgen.1009431.s009.xlsx-LDL-NR-SNP_Gene_ID; pgen.1009431.s008.xlsx-LDL-NR-SNP_Gene_ID; pgen.1009431.s005.xlsx-LDL-NR-SNP_Gene_ID; and 2 more

Genes (48): BANK1 SCARB1 INTS10 CDK2AP1 DPEP3 SLC12A3 HECTD4 BCL7B TRIB1 MED1 FADS2 NRN1L GPIHBP1 PTPRJ KLF14 HCAR3 TBL2 HERPUD1 ESRP2 ALDH2 APOC1 CETP AGBL2 UBE3B FNBP4 APOA5 PLTP NEUROD2 RAPSN NDUFS3 LRP4 APOC3 MLXIPL CSGALNACT1 GRB14 CFAP97D1 VEGFA CELSR2 LPL TRAFD1 NUP160 CLIP1 MOGAT2 SOST LIPG PSMC3 MTCH2 C1QTNF4
Column: pgen.1009431.s006.xlsx-HDL-NR-UpGene; pgen.1009431.s010.xlsx-HDL-NR-UpGene; pgen.1009431.s009.xlsx-HDL-NR-UpGene; pgen.1009431.s008.xlsx-HDL-NR-UpGene; pgen.1009431.s005.xlsx-HDL-NR-UpGene; and 2 more

Genes (46): PSKH1 OR4B1 BUD13 APOE LPL CETP FAM180B VPS37D HCAR1 FADS3 HERPUD1 PSRC1 MTCH2 ZCCHC8 KMT5A DPEP2 ZFP41 PTPRJ SLC39A8 MMP9 MLXIPL DUSP3 BCL3 AGBL2 HECTD4 CSTPP1 ACAA2 SNX13 UBASH3B RAPSN PLA2G15 APOA1 CDK12 TBL2 RPL6 FNBP4 OR4C5 CELF1 NLRC5 INTS10 NEUROD2 BRAP MPP3 NUP160 COBLL1 MMAB
Column: pgen.1009431.s006.xlsx-HDL-NR-DownGene; pgen.1009431.s010.xlsx-HDL-NR-DownGene; pgen.1009431.s009.xlsx-HDL-NR-DownGene; pgen.1009431.s008.xlsx-HDL-NR-DownGene; pgen.1009431.s005.xlsx-HDL-NR-DownGene; and 2 more

Genes (111): PSKH1 AGBL2 FADS2 KDF1 STARD3 CKAP5 LPL MARCHF8 SPI1 PEPD GALNT2 NR1H3 UBASH3B CMIP HECTD4 NUP160 DPEP3 PPP1R1B BCL3 PTPRJ MLXIPL ESRP2 PCSK7 DOCK6 KCTD10 SNX13 ZNF335 CDK12 MACROD1 APOC3 HIP1R MYBPC3 ABCA1 MYO1H PNMT NAA25 PLCB3 MMAB FNBP4 FBXL20 LPA MVK CSGALNACT1 ALDH1A2 BUD13 APOE PGAP3 ZDHHC18 APOC1 NUP93 CLPTM1 DDB2 KNTC1 APOB BCAM MED1 NFATC3 PLTP CUX2 MTCH2 ERBB2 CETP CELF1 RANBP10 NUDC COBLL1 BANK1 PCIF1 NUTF2 BAZ1B ATXN2 SIK3 PLA2G15 SCARB1 GFOD2 ZPR1 SLC39A8 PSMC3 LIPG UBE3B TRPS1 ZCCHC8 MADD R3HDM2 NLRC5 HERPUD1 RAPSN MTARC1 PTPN11 EDC4 PAFAH1B2 CELSR2 SBNO1 DYM SLC12A3 SH2B3 INHBC ACAD10 APOA5 TBL2 ACP2 CD300LG TMEM258 VEGFB GPAM NECTIN2 ANGPTL4 F2 CDK2AP1 CLIP1 SLC12A4
Column: pgen.1009431.s006.xlsx-HDL-NR-SNP_Gene_ID; pgen.1009431.s010.xlsx-HDL-NR-SNP_Gene_ID; pgen.1009431.s009.xlsx-HDL-NR-SNP_Gene_ID; pgen.1009431.s008.xlsx-HDL-NR-SNP_Gene_ID; pgen.1009431.s005.xlsx-HDL-NR-SNP_Gene_ID; and 2 more

Genes (35): CILP2 CELSR2 CLPTM1 HECTD4 BSND RELB DHODH BCAM TRIB1 ALDH2 TDRD15 LIPG APOC3 UBXN2B SPC24 ANKRD31 TIMD4 MAU2 ZNF101 FRK HERPUD1 NPC1L1 AP1G1 APOB ABO POC5 GCKR FUT2 APOC1 BMPR2 TRAFD1 SMARCA4 ZNF329 FADS2 TIMM29
Column: pgen.1009431.s006.xlsx-Tot_Chol-NR-UpGene; pgen.1009431.s010.xlsx-Tot_Chol-NR-UpGene; pgen.1009431.s009.xlsx-Tot_Chol-NR-UpGene; pgen.1009431.s008.xlsx-Tot_Chol-NR-UpGene; pgen.1009431.s005.xlsx-Tot_Chol-NR-UpGene; and 2 more

Genes (33): PBX4 NT5DC1 TXNL4B CETP DDX56 RELB MRPL33 FADS3 CLASRP RPL6 UBXN2B APOA1 NECTIN2 TDRD15 SMARCA4 HAVCR1 GATAD2A BCL3 PSRC1 PCSK9 LDLR HECTD4 APOE MAFB CYP7A1 ATXN1L MAMSTR BUD13 BRAP KANK2 SPATA31H1 ZNF274 ATG4C
Column: pgen.1009431.s006.xlsx-Tot_Chol-NR-DownGene; pgen.1009431.s010.xlsx-Tot_Chol-NR-DownGene; pgen.1009431.s009.xlsx-Tot_Chol-NR-DownGene; pgen.1009431.s008.xlsx-Tot_Chol-NR-DownGene; pgen.1009431.s005.xlsx-Tot_Chol-NR-DownGene; and 2 more

Genes (74): DOCK7 TRPS1 USP1 RASIP1 APOC1 FRK GATAD2A HECTD4 BUD13 FUT2 ZNF329 SIK3 DHX38 CLPTM1 POC5 FAM117B MRPL33 HAVCR1 SMARCA4 ANKDD1B ASGR1 PCSK9 POLK SH2B3 SPATA31H1 ABCG8 SLC22A1 HMGCR DOCK6 DHODH TMEM258 PLG PTPN11 LDLR CETP ABO NECTIN2 FADS2 LPA PBX4 PKD1L3 TXNL4B ATXN2 IZUMO1 APOA5 ABCA1 CILP2 NAA25 ANKRD31 CBLC RELB LIPG CERT1 CUX2 ZNF101 CARM1 GCKR USP24 NCAN NPC1L1 ALDH1A2 APOB CELSR2 BCAM SUGP1 TIMD4 ZPR1 BCL3 APOE SNX17 DYM MAU2 UBXN2B HNF4A
Column: pgen.1009431.s006.xlsx-Tot_Chol-NR-SNP_Gene_ID; pgen.1009431.s010.xlsx-Tot_Chol-NR-SNP_Gene_ID; pgen.1009431.s009.xlsx-Tot_Chol-NR-SNP_Gene_ID; pgen.1009431.s008.xlsx-Tot_Chol-NR-SNP_Gene_ID; pgen.1009431.s005.xlsx-Tot_Chol-NR-SNP_Gene_ID; and 2 more

Genes (24): CYP26A1 PRAG1 LPL CILP2 PLTP PPM1G TBL2 GRB14 VEGFA MLXIPL BCL7B CFAP97D1 APOA5 GCKR INTS10 FRMD5 KLF14 DEFB135 MAU2 APOC3 APOC1 SOST TRIB1 DEFB136
Column: pgen.1009431.s006.xlsx-TAGs-NR-UpGene; pgen.1009431.s010.xlsx-TAGs-NR-UpGene; pgen.1009431.s009.xlsx-TAGs-NR-UpGene; pgen.1009431.s008.xlsx-TAGs-NR-UpGene; pgen.1009431.s005.xlsx-TAGs-NR-UpGene; and 2 more

Genes (76): NECTIN2 BUD13 MAP1A APOE CAD ZNF101 REEP3 BAZ1B TUBGCP4 SUGP1 MFHAS1 BCAM PDXDC1 COBLL1 R3HDM2 MACROD1 PBX4 MAU2 FADS2 PCIF1 CEP164 APOB FAM167A SNX17 GALNT2 INHBC ABCA1 SIK3 CILP2 MAPK10 SLC30A3 USP1 PPIP5K1 PLCB3 APOA5 BLK INSR SLC5A6 ANGPTL4 TMEM258 ZPR1 APOC1 DOCK7 FNDC4 JMJD1C TP53BP1 BCL7B GPN1 CEP68 NRBF2 MLXIPL CD300LG VEGFB CBLC XKR6 PAFAH1B2 AFF1 GCKR PCSK7 PLTP ZNF335 GATAD2A MRPL33 BACE1 GAS6 LPL UBR1 BABAM2 FRMD5 TBL2 SPATA31H1 CATSPER2 NCAN MTMR9 APOC3 TYW1B
Column: pgen.1009431.s006.xlsx-TAGs-NR-SNP_Gene_ID; pgen.1009431.s010.xlsx-TAGs-NR-SNP_Gene_ID; pgen.1009431.s009.xlsx-TAGs-NR-SNP_Gene_ID; pgen.1009431.s008.xlsx-TAGs-NR-SNP_Gene_ID; pgen.1009431.s005.xlsx-TAGs-NR-SNP_Gene_ID; and 2 more

Paper: PMC8021161
